Paper: PMC5216349
Gene lists read by software from the paper's tables and supplementary files (Rummagene). Names were converted to human gene symbols, whatever the organism studied; row order is not kept.

Column: srep39985-s10.xls-S8_DAVID_Analysis-Cellular_Component_CC_Categories
Caption: Supplementary Table S9
Genes (29): DDX21 FLNA IRS2 MPRIP CLIP2 LMNA BAG3 LMOD1 MYC PARVA CDC42EP1 TNS2 PARG FLNC GRB10 SEPTIN9 FLNB TCHP UPF1 CCDC88A MYL9 CAV1 TOMM34 BAD CBX5 MYH9 KRT85 IRS1 PLCH1

Column: srep39985-s10.xls-S8_DAVID_Analysis-Unnamed_3
Caption: Supplementary Table S9
Genes (23): BRCA1 MAP1B CDYL ZNRF2 PARD3 ACTN1 USH2A KMT2E CETN2 RBBP6 NUP93 SRRM1 TOP2A PRPF3 ZYX KIF1A PALLD ITPR3 DNMT1 ABI1 SRRM2 CDC42EP2 LMNB1

Column: srep39985-s10.xls-S8_DAVID_Analysis-Unnamed_4
Caption: Supplementary Table S9
Genes (10): FLNC CETN2 SNTB2 MAP1A KIF1A MAP1B NBN FLNA BAZ2A DNMT1

Column: srep39985-s10.xls-S8_DAVID_Analysis-Unnamed_8
Caption: Supplementary Table S9
Genes (17): BRCA1 ACTN1 EP400 EMSY NBN DNMT1 CDYL BRCA2 TOP2A CAP2 BAZ2A FLNA KMT2E MAP1B APBB1 KDM6B NSD3

Column: srep39985-s10.xls-S8_DAVID_Analysis-Unnamed_9
Caption: Supplementary Table S9
Genes (18): KMT2E EP400 CAP2 BRCA1 CDYL MAP1B BRCA2 TOP2A CAVIN2 NIBAN1 ACTN1 EMSY TBR1 NSD3 CHL1 FOXK1 APBB1 DNMT1

Column: srep39985-s10.xls-S8_DAVID_Analysis-Unnamed_10
Caption: Supplementary Table S9
Genes (7): MAP1B FLNA KDM6B NBN DNMT1 BAZ2A EMSY
